Paper: PMC2671141
Gene lists read by software from the paper's tables and supplementary files (Rummagene). Names were converted to human gene symbols, whatever the organism studied; row order is not kept.

Column: pgen.1000469.s003.xls-5_kb-Unnamed_21
Caption: that in 20 instances, the acceptor was a chimera of 2 different donor sequences (**Table S1**)  All RDs identified in the human genome.(0.45 MB XLS)  Click here for additional data file
Genes (268): A4GNT, ABCB7, ABI2, ACAN, ACSBG2, ADAM10, AFF2, AGBL1, ALCAM, ANKS1B, APBA1, ARFGEF1, ARHGAP10, ARHGAP17, ARHGEF4, ASB18, ASB3, ASCC3, ASTN2, ASZ1, ATP9A, AUTS2, AVEN, BCAS3, BTLA, CACHD1, CADPS2, CARS1, CCDC38, CD3G, CD59, CD86, CDC14B, CDH12, CDH13, CDON, CENPP, CHCHD3, CHRM2, CHURC1, CIT, CNKSR2, CNKSR3, COL27A1, CPAMD8, CPQ, CSMD1, DCC, DCDC1, DDHD2, DENND1B, DHTKD1, DLG2, DLG5, DMD, DNAJC15, DOCK10, DOCK2, DPP6, DSCAM, DUSP16, E2F2, EBF3, EFCAB13, EFHC1, EGFLAM, EHD4, ELAPOR2, ELP2, EML4, EML5, EPB41L4A, EPHA3, EPS15L1, ERCC4, ESRRG, EVA1C, EXOC6, EXPH5, FAM114A1, FIG4, FNIP2, FOXP1, FRAS1, FRMD4A, FRMPD4, FSHR, GAB2, GABRE, GALNT18, GALNT8, GALNTL5, GAS7, GDA, GFRA1, GLRB, GNAL, GPC6, GPHN, GPR137B, GRIK2, GRIN2A, GTF2IRD1, GUCY1A2, HCN1, HDAC9, HDGFL3, HEATR5B, HEMGN, HMCN1, HOMER2, HTATIP2, IDH2, IGF1R, IGF2R, IL1RAPL1, ITGAL, ITGB2, ITSN1, JAKMIP2, KALRN, KCNK10, KIF17, KIRREL3, KSR2, LAMTOR3, LARGE1, LGI1, LIG1, LRCH3, LRP1B, LUC7L, LY75, MAN1A1, MAP3K9, MATN2, MOB3A, MPDZ, MRPL3, MYO18B, MYO1D, MYOF, NAE1, NAV2, NCAM1, NDST3, NEK10, NELL1, NETO2, NFAT5, NIBAN1, NMNAT3, NRG3, NRXN1, NRXN3, NSUN4, NXPH1, OCA2, OPCML, PACSIN2, PARD3, PARD3B, PATJ, PCDH15, PCSK6, PDE10A, PDE4B, PDXP, PEBP4, PGGT1B, PHACTR3, PHOSPHO2, PIK3R6, PITPNM3, PREP, PRKCA, PRKN, PRR16, PRUNE2, PSAP, PTCHD4, PTDSS1, PTPDC1, QTRT2, R3HDM1, RAB2A, RAB3GAP1, RABGAP1L, RAD51B, RALGAPA1, RASSF8, RBFOX1, RBM47, RC3H1, RCN2, RGS9, RIMS1, RMND5B, RNF123, RNF150, RNF168, ROBO1, RPH3A, RSBN1, RSF1, SEMA3C, SERPINA3, SH2D1B, SH2D2A, SHC3, SKAP2, SLC17A8, SLC24A3, SLC39A11, SLC39A9, SLC47A2, SLC6A13, SMARCA2, SNCA, SNRK, SNTG2, SOAT2, SPAST, SREK1IP1, ST3GAL1, ST6GALNAC4, STARD3NL, STARD4, STK31, SUPT3H, SUSD5, SYT1, TAX1BP1, TBC1D12, TCF4, TGM4, TLE1, TMEM132B, TMEM132D, TMEM135, TNNI3K, TPD52L1, TPK1, TPRG1, TRAPPC8, TRAPPC9, TTC7B, UBA6, UBASH3B, ULK4, UNC5C, UPF2, USH2A, USP13, USP15, USP28, USP54, USPL1, WFDC9, WWOX, ZFAND3, ZHX1, ZMPSTE24, ZNF438, ZNF451, ZRANB3, ZSCAN21, ZZEF1

Column: pgen.1000469.s003.xls-5_kb-Unnamed_23
Caption: that in 20 instances, the acceptor was a chimera of 2 different donor sequences (**Table S1**)  All RDs identified in the human genome.(0.45 MB XLS)  Click here for additional data file
Genes (279): A4GNT, ABCB7, ABI2, ACAN, ACSBG2, ADAM10, ADAMTS16, AFF2, AGBL1, AGTR1, ALCAM, ANKS1B, APBA1, ARFGEF1, ARHGAP10, ARHGAP17, ARHGEF4, ASB18, ASB3, ASCC3, ASTN2, ASZ1, ATP9A, AUTS2, AVEN, BCAS3, BTLA, C2CD2L, CACHD1, CADPS2, CARS1, CCDC38, CD3G, CD59, CD86, CDC14B, CDH12, CDH13, CDON, CENPP, CHCHD3, CHRM2, CIT, CNKSR2, CNKSR3, COL27A1, CPAMD8, CPQ, CSMD1, DCC, DCDC1, DDHD2, DENND1B, DHTKD1, DLG2, DLG5, DMD, DNAJC15, DOCK10, DOCK2, DPP6, DSCAM, DUSP16, E2F2, EBF3, EFCAB13, EFHC1, EGFLAM, EHD4, ELAPOR2, ELP2, EML4, EML5, EPB41L4A, EPHA3, EPS15L1, ERCC4, ERP27, ESRRG, EVA1C, EXOC6, EXPH5, FAM114A1, FIG4, FNIP2, FOXP1, FRAS1, FRMD4A, FRMPD4, FSHR, GAB2, GABRE, GALNT18, GALNT8, GALNTL5, GAS7, GDA, GFRA1, GLRB, GNAL, GPC6, GPHN, GPR137B, GRIK2, GRIN2A, GTF2IRD1, GUCY1A2, HCN1, HDAC9, HDGFL3, HEATR5B, HEMGN, HMCN1, HOMER2, HTATIP2, IDH2, IFT25, IGF1R, IGF2R, IL1RAPL1, ITGAL, ITGB2, ITSN1, JAKMIP2, KALRN, KCNK10, KIF17, KIRREL3, KSR2, LAMTOR3, LARGE1, LGI1, LIG1, LRCH3, LRP1B, LUC7L, LY75, MAN1A1, MAP3K9, MATN2, MCTP2, MOB3A, MPDZ, MRPL3, MYO18B, MYO1D, MYOF, NAE1, NAV2, NCAM1, NDST3, NEK10, NELL1, NETO2, NFAT5, NIBAN1, NLRP3, NMNAT3, NRG3, NRXN1, NRXN3, NSUN4, NXPH1, OCA2, OPCML, OR5AU1, PACSIN2, PARD3, PARD3B, PATJ, PCDH15, PCSK6, PDE10A, PDE4B, PDILT, PDXP, PEBP4, PGGT1B, PHACTR3, PHOSPHO2, PIK3R6, PITPNM3, PREP, PRKCA, PRKN, PRR16, PRUNE2, PSAP, PTCHD4, PTDSS1, PTPDC1, QTRT2, R3HDM1, RAB25, RAB2A, RAB3GAP1, RABGAP1L, RAD51B, RALGAPA1, RASSF8, RBFOX1, RBM47, RC3H1, RCN2, RGS9, RIMS1, RMND5B, RNF123, RNF150, RNF168, ROBO1, RPH3A, RSBN1, RSF1, RSPH3, SEMA3C, SERPINA3, SFXN2, SH2D1B, SH2D2A, SHC3, SKAP2, SLC17A8, SLC24A3, SLC39A11, SLC39A9, SLC47A2, SLC6A13, SMARCA2, SNCA, SNRK, SNTG2, SOAT2, SPAST, SREK1IP1, ST3GAL1, ST6GALNAC4, STARD3NL, STARD4, STK31, SUPT3H, SUSD5, SYT1, TAX1BP1, TBC1D12, TCF4, TGM4, TLE1, TMEM132B, TMEM132D, TMEM135, TNNI3K, TPD52L1, TPK1, TPRG1, TRAPPC8, TRAPPC9, TTC7B, UBA6, UBASH3B, ULK4, UNC5C, UPF2, USH2A, USP13, USP15, USP28, USP54, USPL1, WFDC9, WWOX, ZFAND3, ZHX1, ZMPSTE24, ZNF438, ZNF451, ZRANB3, ZSCAN21, ZZEF1
